Source: Rummagene, which extracts columns of genes from supplementary tables. Genes are given as human symbols even where the study used another organism, and not in the table's order.

Genes (665): A2M, ABCA10, ABCA6, ABCA9, ABCC9, ABI3BP, ABLIM1, ABLIM3, ABRA, ACADL, ACKR1, ACOT11, ACOX2, ACP3, ACSS3, ACTA2, ACTG2, ADAM33, ADAMTS1, ADAMTS15, ADAMTS5, ADAMTSL3, ADARB1, ADCY4, ADCY5, ADGRA2, ADGRD1, ADGRL2, ADGRL4, ADHFE1, ADSS1, AEBP1, AFAP1L1, ALDH1B1, ALOX15B, ANGPTL1, ANGPTL2, ANKH, ANKRD29, ANKS6, ANTXR1, AOC3, APOD, APOLD1, AQP1, ARHGAP20, ARHGAP24, ARHGAP29, ARHGAP42, ARHGAP6, ARHGEF10, ARHGEF15, ARHGEF17, ARHGEF25, ARHGEF37, ARMCX1, ARMCX4, ASB2, ATOH8, ATP10D, ATP8B1, AUH, B3GLCT, BACE2, BCL2L2, BGN, BMPR1B, BNC2, BOC, BTC, C1QTNF1, C1QTNF3, C1QTNF7, C1R, C1S, C1orf21, C3orf70, C7, CAB39L, CACHD1, CACNA1C, CACNA1H, CALCRL, CALD1, CALHM5, CAPN3, CASP12, CASQ2, CAST, CBX7, CCDC102A, CCDC149, CCDC8, CCDC9B, CCN4, CCN5, CD177, CD9, CDC14B, CDH11, CDH19, CDH2, CFAP126, CHRDL1, CHST6, CHSY3, CILP, CLIC4, CLIC5, CMYA5, CNN1, COL14A1, COL16A1, COL1A2, COL23A1, COL4A4, COL4A5, COL4A6, COL5A1, COL5A2, COL5A3, COL6A1, COL8A1, COL8A2, COLEC12, COLQ, COPZ2, CPNE4, CPXM2, CRISPLD2, CRTAP, CSGALNACT1, CSPG4, CSRP1, CSRP3, CTF1, CTSF, CXCL12, CYBRD1, CYGB, CYP2U1, CYP4X1, CYTH3, CYYR1, DACT1, DCHS1, DCN, DDO, DDR2, DENND2A, DENND2B, DES, DIP2C, DIPK2B, DISP1, DIXDC1, DLL4, DMD, DMPK, DNAJB4, DNAJB5, DPT, DSTN, ECEL1, ECM2, EDNRA, EFEMP2, EFS, EGFLAM, EGLN3, ELN, EMCN, EMILIN1, EML1, ENO3, EOGT, EPHA3, EPM2A, EPN2, EPS8, ERG, EVA1C, EVC, EVC2, EXOC6B, F8, FAM110D, FAM114A1, FAM13C, FAM177A1, FAT4, FBLIM1, FBLN1, FBLN2, FBLN5, FBXL22, FBXO32, FERMT2, FGD5, FGF10, FGF7, FGFR1, FHL1, FIBIN, FILIP1, FITM2, FKBP9, FLNA, FMO2, FMOD, FOXP2, FOXS1, FRAS1, FSTL1, FXYD1, FYCO1, FZD1, FZD4, GALNT15, GARRE1, GAS1, GASK1A, GEM, GGT5, GGTA1, GHR, GJA5, GLI3, GLT8D2, GPC6, GPD1L, GPIHBP1, GPR34, GRK5, GSN, GSTM5, GTF2A1L, GXYLT2, HECTD2, HEPH, HEYL, HFE, HHATL, HMCN2, HNMT, HOXD3, HSPA12B, HSPB3, HSPB6, HSPB8, HTRA3, IGF1, IGFBP7, IGSF3, IGSF9B, IL17RD, IL33, ILK, INMT, INPP5A, IRAG1, ISLR, ITGA1, ITGA10, ITGA7, ITGA8, ITGA9, ITGB1BP2, ITGBL1, ITIH5, JAM2, JAM3, JCAD, JPH2, KANK1, KANK2, KBTBD12, KBTBD13, KCNA5, KCNE2, KCNE4, KCNJ12, KCNJ8, KCNMB1, KCNT2, KCTD10, KDSR, KIAA0408, KIAA1217, KIAA1614, KIAA1671, KIAA1755, KIF13A, KIF1C, KIRREL1, KLF15, KLF9, KLHDC1, KLK2, KLK3, LAMA2, LAMA4, LAMB2, LAMC1, LARGE1, LDAF1, LDB2, LHFPL6, LIMCH1, LIMS2, LIPF, LMCD1, LMOD1, LMOD2, LPP, LRIG1, LRRN4CL, LTBP1, LTBP4, LUM, LURAP1, MAGI3, MAMDC2, MAN1C1, MAOB, MAP1LC3C, MAP3K20, MAP3K6, MATN2, MCAM, MCC, MEIS2, MEOX1, MFAP4, MGP, MLYCD, MMP23B, MOXD1, MPDZ, MPP3, MPPED2, MPZ, MRAP2, MRGPRF, MSMB, MSRB3, MXRA5, MXRA7, MYH10, MYH11, MYL9, MYLK, MYOCD, NAV1, NDN, NEB, NEBL, NEK7, NEURL1B, NEXN, NFIB, NGF, NGFR, NHS, NID1, NKX3-1, NOTCH4, NPAS2, NPR2, NPR3, NRP1, NRP2, NTN4, NXPH3, NYNRIN, OBSCN, OGN, OLFML2A, OLFML3, OMD, OPHN1, OR51E2, OSR1, P2RX6, PABPC5, PACSIN3, PALLD, PALMD, PAM, PAMR1, PAPPA, PARD3B, PARM1, PARVA, PATJ, PBX1, PCDH18, PCDHB10, PCDHB11, PCDHB13, PCDHB15, PCDHB16, PCDHB7, PCDHGA1, PCDHGA2, PCDHGA5, PCDHGA7, PCDHGB1, PCDHGB2, PCDHGB3, PCDHGB7, PCOLCE2, PCP4, PCSK7, PDE1C, PDE3A, PDE4DIP, PDE5A, PDE7B, PDGFD, PDGFRA, PDGFRB, PDLIM3, PDLIM5, PDZD2, PDZRN3, PDZRN4, PEAK1, PEBP4, PER3, PGC, PGM5, PGPEP1L, PHKG1, PHLDB1, PHYHD1, PI15, PI16, PID1, PKD2, PKIG, PLA2G5, PLA2R1, PLCB4, PLCXD3, PLEKHA4, PLEKHA5, PLN, PLPP1, PLPP7, PLSCR4, PMEPA1, PODN, POGLUT3, POPDC1, POPDC2, PPARGC1A, PPFIBP1, PPP1R12B, PPP1R14A, PPP1R3C, PPP1R3G, PPP2R3A, PRDM11, PRDM6, PRELP, PRICKLE1, PRICKLE2, PRIMA1, PRKAA2, PRKAG2, PRKG1, PRKN, PROS1, PRRX1, PRUNE2, PTGES3L, PTGFR, PTGFRN, PTGIS, PTP4A3, PTPN21, PTPRM, PXDNL, RAB12, RAB23, RAB9B, RAI2, RAMP2, RAMP3, RANBP3L, RAPGEF3, RARB, RASL12, RASSF9, RBM20, RBM24, RBMS2, RBMS3, RBPMS, RCAN2, RECK, REM1, RERG, RGS5, RHOJ, RHOQ, RILPL1, RNF150, RNLS, ROR2, RPS6KA6, RRAD, RTL3, S1PR3, SAMD4A, SAP30L, SASH1, SBSPON, SCARA5, SCN5A, SCN7A, SCUBE2, SELENOM, SELENOW, SEMA3C, SEMA5A, SEMA6D, SETBP1, SETD7, SFRP4, SGCA, SGCB, SGCD, SGCG, SH3BGR, SH3D19, SH3PXD2A, SH3PXD2B, SHROOM4, SLC14A1, SLC22A3, SLC24A3, SLC25A12, SLC25A30, SLC27A1, SLC2A4, SLC41A1, SLC45A3, SLC4A3, SLIT3, SLMAP, SMIM10, SMO, SMOC2, SMTN, SMTNL2, SNTA1, SNX33, SOD3, SORBS1, SORBS2, SOST, SOX13, SPARCL1, SPEG, SPON1, SPRY1, SRPX2, SSC5D, SSPN, ST6GAL2, STARD13, STON1, SULF1, SUOX, SUSD5, SVEP1, SVIL, SYNC, SYNM, SYNPO, SYNPO2, SYTL4, TACC2, TACR2, TAGLN, TANC1, TBX20, TBXA2R, TCEAL3, TEAD1, TEAD3, TEK, TGFB1I1, TGFB3, TGFBR2, TGFBR3, THBS2, THSD4, TIMP2, TIPE3, TLN2, TMEM100, TMEM200B, TMEM204, TMEM47, TMTC1, TMTC2, TNNI3K, TNS1, TNXB, TPM1, TPM2, TRPC6, TSHZ1, TSHZ2, TSHZ3, TSPAN11, TSPAN18, TSPAN9, TSPYL5, TTC23, TTC28, TTN, TUSC1, TXLNB, UNC45B, USP53, VASN, VCL, VEGFD, VIPR2, VIT, VSTM4, WFDC1, WNT9A, WTIP, WWTR1, YAP1, ZBTB16, ZBTB47, ZBTB7C, ZCCHC24, ZDHHC15, ZFP2, ZFP3, ZNF112, ZNF135, ZNF300, ZNF329, ZNF362, ZNF366, ZNF423, ZNF436, ZNF454, ZNF471, ZNF532, ZNF615, ZNF658, ZNF662, ZNF704, ZNF846, ZNF853, ZSWIM5
Column: mmc4.xlsx-Bloodvessel_DOWN-Gene_Symbol

Genes (319): AARSD1, ABCA8, ABHD16A, ADM5, AIDA, ALKBH6, AMACR, ANAPC15, ANKRD16, ANTKMT, AQP11, ARMH1, ASB3, ATF4, ATG10, ATOH7, B3GALT4, B3GNT4, BACC1, BCDIN3D, BOLA1, BPNT1, BRICD5, BRSK1, C14orf93, C16orf86, C17orf75, C18orf32, C19orf25, C19orf73, C19orf81, C1orf53, C1orf56, C20orf204, C20orf96, C2CD4D, C2orf81, C2orf92, C3orf62, C7orf25, CABLES2, CARD9, CASTOR1, CBX8, CCDC17, CCDC183, CDK11B, CDPF1, CFAP410, CFAP69, CHCHD5, CIMAP1B, CIRBP, CLBA1, CNPY4, COA5, COX19, COX20, CYB5D2, DALRD3, DBP, DDTL, DENND10, DHFR2, DHRS12, DIABLO, DIPK1B, DNAAF2, DNAAF4, DNAJC19, DNAJC28, DNASE1L2, DNLZ, DPM3, DRC9, DUSP28, EIF4EBP3, ELL3, EMC6, EMC9, FAAP20, FAM228B, FBXL15, FBXL22, FCRLB, FYRD1, GADD45B, GALNT4, GDPGP1, GGCX, GGN, GLIPR1L2, GPR150, GPR61, GPS2, GRB10, GSTZ1, H2BC21, HCRT, HDDC3, HEXIM1, HEXIM2, HS3ST1, HTR6, IER5, IER5L, IFFO1, IFI27L1, IGFLR1, ING1, IQCC, JAKMIP1, KANK3, KCNG2, KDM5D, KICS2, KLHDC9, KLHL35, KRABD2, L3HYPDH, L3MBTL1, LCMT2, LENG1, LENG9, LETM2, LIN37, LIPT1, LIPT2, LNP1, LPAR6, LRRC73, LRRC75A, LRWD1, LUC7L2, LUZP2, MADCAM1, MAGIX, MAP3K12, MAP3K13, MBLAC1, MCMDC2, MDP1, METTL23, METTL27, MIX23, MMACHC, MOB2, MRM1, MRPL38, MRPL53, MTHFS, MYO15B, NAT9, NDST2, NDUFAF8, NEK8, NETO1, NEUROD2, NFE2L3, NHEJ1, NUDT17, NUDT6, OGFOD2, P2RX2, PCBD2, PDF, PEX11G, PEX12, PEX39, PGBD2, PHF12, PHYKPL, PIGL, PIGP, PIGV, PJVK, POP4, PRICKLE4, PRKD1, PRORP, PRPF40B, PRR7, PSMC1, PSMC3IP, PSMG4, PSPN, PSTK, PTCD1, RAB26, RAB6C, RABGEF1, RASGEF1C, RASGRP2, RBM34, RBM4, RHOF, RNASE4, RNASEK, RPL36A, RPL41, RPL9, RPLP1, RPP21, RPS26, RPS4Y1, RPS6KL1, RWDD2A, RXYLT1, S100A8, SCAND3, SDHAF1, SDR39U1, SETMAR, SFXN2, SH3KBP1, SHF, SIRT3, SLC10A5, SLC16A11, SLC25A35, SLC25A45, SLC30A4, SLC33A2, SLC35A2, SLC49A3, SMUG1, SNX32, SPACA6, SPATA25, SPEF1, SPSB2, SPSB3, SRA1, SURF1, SYCE2, TATDN1, TBX6, TFAP2E, THAP8, THEM4, TIGD6, TIGD7, TLCD1, TMA7, TMEM143, TMEM17, TMEM187, TMEM223, TMEM80, TMSB4Y, TMUB2, TRAPPC14, TRIM41, TRIM52, TRIM68, TRIM74, TRMT2A, TSPAN31, TTC32, TTC4, U2AF1L4, UCN, UFSP1, UPF3A, UQCC3, UQCC5, UQCC6, USE1, VCPKMT, VSTM5, WBP1, WDR38, WDR5B, WDR73, WFIKKN1, WRAP53, YBEY, ZBED11, ZBED8, ZBTB45, ZBTB48, ZCCHC3, ZDHHC4, ZMYM6, ZNF140, ZNF2, ZNF223, ZNF23, ZNF250, ZNF263, ZNF274, ZNF277, ZNF30, ZNF322, ZNF34, ZNF425, ZNF446, ZNF485, ZNF491, ZNF497, ZNF514, ZNF563, ZNF580, ZNF627, ZNF653, ZNF688, ZNF696, ZNF7, ZNF709, ZNF75A, ZNF764, ZNF771, ZNF775, ZNF784, ZNF79, ZNF821, ZNF837, ZNF846, ZNHIT2
Column: mmc4.xlsx-Brain_UP-Gene_Symbol

Genes (571): AARSD1, ABCB8, ABCC10, ABCC5, ABHD14B, ABHD16A, ABHD17A, ACAD10, ACBD4, ACBD6, ACCS, ACOT8, ACP6, ACSF3, ADAMTS10, ADARB1, ADCK5, ADCY4, ADCY6, AKAP8L, ALS2CL, AMDHD2, AMH, AMT, ANAPC2, ANKDD1A, ANKRD65, ANKS3, ANO8, ANXA9, AP1G2, AP4B1, AP5Z1, APBB3, ARFGAP1, ARFRP1, ARGLU1, ARHGEF1, ARHGEF10L, ARHGEF19, ARRDC1, ASIC3, ASPSCR1, ATF6B, ATG4B, ATXN7L2, AUP1, BCO2, BRAT1, BRF1, BRICD5, C14orf93, C19orf18, C1QTNF6, C1orf159, C20orf96, C21orf58, C2orf92, C6orf141, CA4, CAPN10, CARMIL2, CATSPER2, CBFA2T2, CC2D1A, CC2D1B, CCDC154, CCDC183, CCDC24, CCDC57, CCDC61, CCDC78, CCNL2, CDAN1, CDH24, CDK10, CDK11B, CDK3, CDK5RAP3, CEACAM19, CENPT, CEP131, CFAP119, CFAP410, CHKB, CHTF18, CIAO3, CIRBP, CLBA1, CLK2, CNKSR1, COG7, COQ4, COQ8B, CORO7, CRAMP1, CREB3L4, CREBZF, CRELD1, CROCC, CRTC2, CSAD, CUEDC1, D2HGDH, DALRD3, DCAF8, DDTL, DDX11, DDX39B, DDX51, DELE1, DGKQ, DHFR2, DHRS4L2, DHX58, DIP2A, DLL1, DMAP1, DNAJC17, DNASE1, DOCK6, DPH1, DPH7, DPY19L2, DRC4, DXO, E4F1, ECHDC2, EFHC1, EGFL8, EHMT1, EIF4EBP3, ELMOD3, EME2, ENDOV, ENGASE, ENOSF1, ERCC3, ERMARD, EXD3, EZH1, FAM149B1, FAM193B, FAM219B, FAM228B, FASTK, FBF1, FBRSL1, FBXL6, FBXL8, FBXO46, FBXW4, FBXW8, FCHSD1, FCSK, FHIP2B, FIBCD1, FRS3, GALNS, GATAD1, GATD1, GET4, GGA1, GGA3, GIGYF1, GIPR, GLI4, GOLGA1, GOLGA8A, GPN2, GPR108, GPS2, GREB1, GSDMD, GSE1, GSTM2, GSTT2B, GTF2H4, GTF2IRD2, GTF2IRD2B, GUCA1B, HCN3, HDAC10, HEMK1, HES1, HEXD, HINFP, HIP1R, HNRNPA1L2, HNRNPL, HOOK2, HSF4, IDUA, IFFO1, IFT122, IFT140, IFT27, IFT70A, IFT70B, IKBKB, IL11RA, ING4, INO80B, INPP5E, INTS11, INTS3, IP6K2, IQCN, IRF3, KAT5, KATNIP, KCNAB3, KHDC4, KIAA1614, KIFC2, KLC4, KLHL17, KMT5C, L3HYPDH, L3MBTL1, LEMD2, LETMD1, LIME1, LIN37, LLGL2, LMF1, LPIN3, LRRC14, LRRC23, LRRC56, LRRC75B, LRSAM1, LTBP3, LTO1, LUC7L, LYRM9, LZTR1, MAN2C1, MAP3K12, MATCAP1, MAU2, MC1R, MCF2L, ME3, METAP1D, METTL17, MICALL2, MIEF2, MIGA2, MISP3, MKS1, MNMIP1, MOB2, MRI1, MRNIP, MROH6, MRPL38, MSANTD2, MSH5, MTA1, MTCP1, MTERF2, MTFR1L, MTG1, MTHFSD, MTMR11, MUS81, MUTYH, MXD3, MYL5, MZF1, NADSYN1, NAT9, NDOR1, NDST2, NEIL1, NEK8, NEURL4, NINL, NIT1, NMRK1, NOP53, NOXA1, NPDC1, NPHP3, NPIPA1, NPY1R, NR4A1, NRBP2, NRL, NUDT22, OBSL1, OGFOD2, ORAI3, OSBPL7, OSGEP, OXLD1, P2RX2, P4HTM, PABPC1L, PABPN1, PAM16, PAN2, PANK4, PARP10, PARP3, PAXX, PCBD2, PCED1A, PCGF3, PCYOX1L, PGBD2, PGGHG, PHKA2, PHKG2, PHLDB3, PHYKPL, PIDD1, PIGG, PIGL, PILRB, PJVK, PLA2G6, PLCD4, PLCG1, PLEKHG4, PLEKHO1, PLIN5, PLSCR3, PLXNB1, PNKP, PNPLA7, POLI, POLM, POM121, POMT1, POMT2, POU6F1, PPIL2, PPP1R16A, PPP1R35, PPP1R37, PPP1R3E, PPP2R2D, PPP6R2, PRELID3A, PRPF3, PRPF39, PRPF40B, PRR14, PRR22, PRR3, PRSS53, PSMC1, PYROXD2, QTRT1, RAB24, RAB26, RAB4B, RABEP2, RABGEF1, RABL2A, RABL2B, RAD52, RAD9A, RCCD1, RECQL5, REX1BD, RGL2, RGS11, RHBDF1, RHBDL1, RHOT2, RHPN1, RNASEK, RNF207, RNF31, ROM1, RPP21, RSAD1, RTEL1, RTL10, RUSF1, RWDD2A, SAMD10, SAPCD1, SART1, SAT2, SDR39U1, SEC31B, SEMA4C, SETD4, SETD6, SETDB1, SETMAR, SGSH, SGSM2, SGSM3, SH2B1, SH3GLB2, SHFL, SIRAL2, SIRT3, SKIC2, SLC22A31, SLC24A1, SLC25A29, SLC25A34, SLC25A35, SLC27A1, SLC27A3, SLC2A11, SLC35E2B, SLC49A3, SNRNP70, SPACA6, SPG7, SPIRE2, SPOUT1, SPPL2B, SPSB3, SPTSSB, SRC, SSH3, ST3GAL4, STAB1, STAR, STK11IP, STK36, STX10, STX16, SUGP1, SYMPK, SYTL1, SYTL2, SYTL5, SYVN1, SZT2, TAF1C, TAF6L, TAFAZZIN, TAOK2, TCIRG1, TCTN1, TEPSIN, THEM4, TK2, TLE2, TLE5, TMCO6, TMEM143, TMEM175, TMEM219, TMEM234, TMEM44, TMEM80, TNFRSF14, TNS2, TOP3B, TOP6BL, TP53I13, TPCN1, TRAPPC14, TRIM41, TRIM45, TRIM52, TRMT1, TRMU, TRPM4, TRPT1, TRPV6, TSC2, TSEN54, TSNARE1, TSPAN31, TTC31, TTLL3, TUBGCP6, U2AF1L4, UBE3B, UCKL1, UCN, ULK1, ULK3, UNK, UPF3A, UPK3BL1, USF1, USP21, USP35, USP40, USP49, USP51, UVSSA, VARS2, VMAC, VPS16, VPS33B, VPS37B, VPS52, VPS9D1, WASHC1, WBP1, WDR13, WDR27, WDR59, WDR6, WDR73, WDR90, WDR97, WHR1, YJU2B, ZBED5, ZBED8, ZBTB12, ZBTB17, ZBTB40, ZBTB46, ZBTB48, ZDHHC11B, ZDHHC23, ZFTRAF1, ZGLP1, ZGPAT, ZKSCAN3, ZMAT1, ZNF133, ZNF251, ZNF266, ZNF276, ZNF337, ZNF343, ZNF354B, ZNF384, ZNF404, ZNF418, ZNF432, ZNF446, ZNF471, ZNF497, ZNF500, ZNF512B, ZNF514, ZNF517, ZNF528, ZNF550, ZNF558, ZNF621, ZNF627, ZNF653, ZNF687, ZNF688, ZNF692, ZNF696, ZNF740, ZNF75A, ZNF75D, ZNF76, ZNF775, ZNF783, ZNF785, ZNF786, ZNF789, ZNF83, ZNF839, ZNF846, ZNF862, ZNF875, ZRSR2, ZSCAN30, ZXDC
Column: mmc4.xlsx-Brain_DOWN-Ensembl_Gene_ID

Genes (571): AARSD1, ABCB8, ABCC10, ABCC5, ABHD14B, ABHD16A, ABHD17A, ACAD10, ACBD4, ACCS, ACOT8, ACP6, ACSF3, ADAMTS10, ADARB1, ADCK5, ADCY4, ADCY6, AGAP4, AKAP8L, ALS2CL, AMDHD2, AMH, AMT, ANAPC2, ANKDD1A, ANKRD65, ANKS3, ANO8, ANXA9, AP1G2, AP4B1, AP5Z1, APBB3, ARFGAP1, ARFRP1, ARGLU1, ARHGEF1, ARHGEF10L, ARHGEF19, ARRDC1, ASIC3, ASPSCR1, ATF6B, ATG4B, ATXN7L2, AUP1, BCO2, BORCS8-MEF2B, BRAT1, BRF1, BRICD5, C14orf93, C19orf18, C1QTNF6, C1orf159, C20orf96, C21orf58, C2orf92, C6orf141, CA4, CAPN10, CARMIL2, CATSPER2, CBFA2T2, CC2D1A, CC2D1B, CCDC154, CCDC183, CCDC24, CCDC57, CCDC61, CCDC78, CCNL2, CDAN1, CDH24, CDK10, CDK11B, CDK3, CDK5RAP3, CEACAM19, CENPT, CFAP119, CFAP410, CHKB, CHTF18, CIAO3, CIRBP, CLBA1, CLK2, CNKSR1, COG7, COQ4, COQ8B, CORO7, CRAMP1, CREB3L4, CREBZF, CRELD1, CROCC, CRTC2, CSAD, CUEDC1, D2HGDH, DALRD3, DCAF8, DDTL, DDX11, DDX39B, DDX51, DELE1, DGKQ, DHFR2, DHRS4, DHX58, DIP2A, DLL1, DMAP1, DNAJC17, DNASE1, DOCK6, DPH1, DPH7, DPY19L2, DRC4, DXO, E4F1, ECHDC2, EFHC1, EGFL8, EHMT1, EIF4EBP3, ELMOD3, EME2, ENDOV, ENGASE, ENOSF1, ERCC3, ERMARD, EXD3, EZH1, FAM149B1, FAM193B, FAM219B, FAM228B, FASTK, FBF1, FBRSL1, FBXL6, FBXL8, FBXO46, FBXW4, FBXW8, FCHSD1, FCSK, FHIP2B, FIBCD1, FRS3, GALNS, GATAD1, GATD1, GET4, GGA1, GGA3, GIGYF1, GIPR, GLI4, GNB1L, GOLGA1, GOLGA8A, GPN2, GPR108, GPS2, GREB1, GSDMD, GSE1, GSTM2, GSTT2, GTF2H4, GTF2IRD2, GTF2IRD2B, GUCA1B, HCN3, HDAC10, HEMK1, HES1, HEXD, HINFP, HIP1R, HNRNPA1L2, HNRNPL, HOOK2, HSF4, IDUA, IFFO1, IFT122, IFT140, IFT27, IFT70A, IKBKB, IL11RA, ING4, INO80B, INPP5E, INTS11, INTS3, IP6K2, IQCN, IRF3, KAT5, KATNIP, KCNAB3, KHDC4, KIAA1614, KIFC2, KLC4, KLHL17, KMT5C, L3HYPDH, L3MBTL1, LEMD2, LETMD1, LIME1, LIN37, LLGL2, LMF1, LPIN3, LRRC14, LRRC23, LRRC56, LRRC75B, LRSAM1, LTBP3, LTO1, LUC7L, LYRM9, LZTR1, MAN2C1, MAP3K12, MATCAP1, MAU2, MC1R, MCF2L, ME3, METAP1D, METTL17, MICALL2, MIEF2, MIGA2, MKS1, MNMIP1, MOB2, MRI1, MRNIP, MROH6, MRPL38, MSANTD2, MSH5, MTA1, MTCP1, MTERF2, MTFR1L, MTG1, MTHFSD, MTMR11, MUS81, MUTYH, MXD3, MYL5, MZF1, NADSYN1, NAT9, NBPF15, NDOR1, NDST2, NEIL1, NEK8, NEURL4, NINL, NIT1, NMRK1, NOP53, NOXA1, NPDC1, NPEPL1, NPHP3, NPIPA1, NPIPA5, NPY1R, NR4A1, NRBP2, NRL, NUDT22, OBSL1, OGFOD2, ORAI3, OSBPL7, OSGEP, OXLD1, P2RX2, P4HTM, PABPC1L, PABPN1, PAM16, PAN2, PANK4, PARP10, PARP3, PAXX, PCBD2, PCED1A, PCGF3, PCYOX1L, PGBD2, PGGHG, PHKA2, PHKG2, PHLDB3, PHYKPL, PIDD1, PIGG, PIGL, PILRB, PJVK, PLA2G6, PLCD4, PLCG1, PLEKHG4, PLEKHO1, PLIN5, PLSCR3, PLXNB1, PNKP, PNPLA7, POLI, POLM, POLR2J3, POM121, POMT1, POMT2, POU6F1, PPIL2, PPP1R16A, PPP1R35, PPP1R37, PPP1R3E, PPP2R2D, PPP6R2, PRELID3A, PRICKLE4, PRPF3, PRPF39, PRPF40B, PRR14, PRR22, PRR3, PRSS53, PSMC1, PYROXD2, QTRT1, RAB24, RAB26, RAB4B, RABEP2, RABGEF1, RABL2A, RABL2B, RAD52, RAD9A, RCCD1, RECQL5, REX1BD, RGL2, RGS11, RHBDF1, RHBDL1, RHOT2, RHPN1, RNASEK, RNF207, RNF31, ROM1, RPP21, RSAD1, RTEL1, RUSF1, RWDD2A, SAMD10, SAPCD1, SART1, SAT2, SDR39U1, SEC31B, SEMA4C, SETD4, SETD6, SETDB1, SETMAR, SGSH, SGSM2, SGSM3, SH2B1, SH3GLB2, SHFL, SIRAL2, SIRT3, SKIC2, SLC22A31, SLC24A1, SLC25A29, SLC25A34, SLC25A35, SLC27A1, SLC27A3, SLC2A11, SLC35E2B, SLC49A3, SNRNP70, SPACA6, SPG7, SPIRE2, SPOUT1, SPSB3, SPTSSB, SRC, SSH3, ST3GAL4, STAB1, STAR, STK11IP, STK36, STX10, STX16, SUGP1, SYMPK, SYTL1, SYTL2, SYTL5, SYVN1, SZT2, TAF1C, TAF6L, TAOK2, TCIRG1, TCTN1, TEPSIN, THEM4, TK2, TLE2, TLE5, TMCO6, TMEM143, TMEM175, TMEM219, TMEM234, TMEM44, TMEM80, TNFRSF14, TNS2, TOP3B, TOP6BL, TP53I13, TPCN1, TRAPPC14, TRIM41, TRIM45, TRIM52, TRMT1, TRMU, TRPM4, TRPT1, TRPV6, TSC2, TSEN54, TSNARE1, TSPAN31, TTC31, TTLL3, TUBGCP6, U2AF1L4, UBE3B, UCKL1, UCN, ULK1, ULK3, UNK, UPF3A, USF1, USP21, USP35, USP40, USP49, USP51, UVSSA, VARS2, VMAC, VPS16, VPS33B, VPS37B, VPS52, VPS9D1, WASHC1, WASHC2A, WBP1, WDR13, WDR27, WDR59, WDR6, WDR73, WDR90, WHR1, YJU2B, ZBED5, ZBED8, ZBTB12, ZBTB17, ZBTB40, ZBTB46, ZBTB48, ZDHHC11B, ZDHHC23, ZFTRAF1, ZGLP1, ZGPAT, ZKSCAN3, ZMAT1, ZNF133, ZNF251, ZNF266, ZNF276, ZNF337, ZNF343, ZNF354B, ZNF384, ZNF404, ZNF418, ZNF432, ZNF446, ZNF471, ZNF497, ZNF500, ZNF512B, ZNF514, ZNF517, ZNF528, ZNF550, ZNF558, ZNF621, ZNF627, ZNF653, ZNF687, ZNF688, ZNF692, ZNF696, ZNF740, ZNF75A, ZNF75D, ZNF76, ZNF775, ZNF783, ZNF785, ZNF786, ZNF789, ZNF83, ZNF839, ZNF846, ZNF862, ZNF875, ZRSR2, ZSCAN30, ZXDC
Column: mmc4.xlsx-Brain_DOWN-Gene_Symbol

Genes (667): AAMDC, ABCA9, ABCC9, ABCG1, ACACB, ACKR1, ACO2, ACVR1C, ACYP2, ADAM22, ADCY2, ADCY6, ADGRB2, ADGRB3, ADGRF5, ADGRG1, ADIPOQ, ADPRHL1, ADRA2A, ADSS1, AFAP1L1, AGAP1, AGPAT2, AGPAT4, AIFM2, AK1, AKR1C1, AKR1C2, ALG9, ALPK3, AMIGO1, ANGPTL2, ANK2, ANK3, ANKRD23, ANKRD40, ANKS1B, AOC3, AP3B2, APBA2, APBB1, APC2, APOD, AQP7, ARHGEF15, ARNT2, ART3, ASAH1, ASB16, ASB2, ASIC3, ASPA, ASPHD1, ATOH8, ATP13A4, ATP1A2, ATP1A3, ATP1B1, ATP1B2, ATP2A2, ATP6V0A1, ATP6V1G2, ATP9A, AUH, BACE1, BBS12, BBS2, BCAP29, BCAS1, BCL2L2, BCO2, BEND7, BMERB1, C12orf76, C19orf12, C1QTNF7, C1QTNF9, C1orf21, C2CD2L, CA14, CADM2, CADM4, CALB2, CALCRL, CAMK2N1, CAP2, CAPN3, CARNS1, CAV2, CBFA2T2, CBX7, CCDC107, CCDC149, CCDC184, CCDC92, CCN5, CD99L2, CDHR1, CDK19, CDK5R1, CDKN2C, CELF3, CEND1, CERCAM, CERS1, CFAP126, CHL1, CHMP4A, CHN1, CHST1, CIDEC, CILP, CIPC, CLASP2, CLDN5, CLDND1, CLIP3, CLSTN2, CLSTN3, CMA1, CMYA5, CNGA1, CNIH2, CNR1, CNTFR, CNTN1, COA5, COBL, COL23A1, COLGALT2, COLQ, COPZ2, COQ8A, CORO2B, CORO6, COX20, COX6A2, COX7A1, CPLX1, CPLX2, CPNE5, CPT1C, CRAT, CRELD1, CRTC1, CRY2, CRYAB, CSRNP2, CST3, CTF1, CTIF, CTNNA3, CTNND2, CTSF, CYGB, CYP26B1, CZIB, DAAM2, DACT3, DBNDD2, DCUN1D2, DDHD2, DDO, DES, DEXI, DGAT2, DGCR6, DGCR6L, DGKG, DIPK2B, DIXDC1, DLG4, DNAAF9, DNAJB5, DNM3, DPP6, DPT, DSCAML1, DTNA, DYNC1I1, DYNC1LI2, ECM2, EEF1A2, EID2B, ELAVL4, ELFN1, EMCN, ENO2, EPB41L3, EPM2A, EPN2, EVI5L, EZH1, F8, FABP4, FAH, FAM107A, FAM110D, FAM120C, FAM131B, FAM13C, FAM156B, FAM167B, FAM168A, FAM181B, FAM219A, FAM47E, FAM50B, FAXC, FBLN2, FBXL17, FBXW4, FEZ1, FHL1, FITM1, FLRT1, FMO2, FMOD, FOXO4, FRRS1L, FRS3, FUNDC2, FXYD1, FXYD6, FXYD7, FYCO1, GABBR1, GALNT16, GALNT17, GALNT9, GAP43, GASK1B, GDI1, GGT5, GGT7, GGTA1, GJA4, GJC2, GLUL, GNAL, GNAO1, GNB3, GNB5, GNG11, GPAM, GPD1, GPM6A, GPR162, GPR34, GPR37L1, GPRASP1, GPRASP2, GSTM5, GUCA1B, GYG2, HADHB, HAPLN2, HDAC11, HDHD2, HEYL, HIPK2, HOMER3, HOXB5, HRCT1, HSPA12A, HSPA12B, HSPA2, HSPB2, HSPB3, HSPB6, HTRA3, IFT70A, IGF1, IGIP, IGSF21, INMT, INPP5A, IPO13, IQCK, ITGA7, ITGB1BP1, JAM2, JDP2, JPH4, KATNAL2, KBTBD11, KBTBD12, KCNAB3, KCNB1, KCND3, KCNH8, KCNIP4, KCTD17, KCTD8, KIAA0408, KIAA1755, KIF1A, KIF1B, KIF1C, KIF21A, KIF5A, KIF5C, KLHDC1, KLHDC8B, KLHL38, LAMA2, LANCL1, LARGE1, LARP6, LASP1NB, LCORL, LDB2, LGALS1, LGI3, LHPP, LIPE, LMO3, LRIT2, LRRC23, LRRC4B, LRRN2, LSAMP, LURAP1, LVRN, LY6H, MAB21L2, MAGEH1, MAGI2, MAN1C1, MAOB, MAP1LC3A, MAP3K10, MAP3K13, MAP3K20, MAP4, MAP4K4, MAP7D1, MAPK8IP2, MAPRE3, MARCHF2, MARK1, MARK4, MB, MBNL2, MBP, MCF2L, MDGA1, MFN2, MILR1, MLYCD, MMP19, MMRN2, MOK, MORN4, MPDZ, MSI1, MSRB3, MTLN, MTMR7, MTSS2, MTURN, MUSTN1, MVB12B, MXRA7, MYH2, MYO5A, MYOM2, NACAD, NAP1L2, NAP1L3, NAP1L5, NAPB, NAPEPLD, NBEA, NCAM1, NDRG2, NDUFA5, NEFM, NFASC, NFE2L1, NIPA1, NIPSNAP2, NKAPL, NLGN2, NLGN3, NMB, NME5, NOL3, NOMO3, NOTCH4, NOVA1, NPPA, NPR1, NPR2, NRXN1, NSG2, NTRK2, NUDT16, NXPH3, OBSCN, OGDH, OLFM2, OPN1SW, OSBPL1A, PACS2, PACSIN1, PAIP2B, PALM, PAQR6, PBX1, PCBP4, PCCA, PCDHGA2, PCDHGA4, PCDHGB6, PDE1B, PDE4DIP, PDE6A, PDE6B, PDK2, PDK4, PDZD2, PDZD4, PEA15, PEX5, PGAP4, PGM1, PGM5, PHKG1, PHLDA3, PHLDB1, PHYH, PHYHIP, PHYHIPL, PI16, PIK3CB, PINK1, PKNOX2, PLA2G5, PLAAT3, PLAC9, PLCD4, PLEKHB1, PLEKHH1, PLIN1, PLIN4, PLLP, PLPP1, PLPP7, PLXDC1, PLXNB3, PNMA1, PNMA8B, PNPLA2, PODN, POU6F1, PPARGC1A, PPFIA4, PPM1K, PPM1L, PPP1R1B, PPP1R3F, PPP1R3G, PPP2R3A, PPP3CB, PRCD, PRELP, PRICKLE2, PRKAG2, PRKAR1B, PRKN, PRPH2, PRRT4, PSD, PSPN, PTGES3L, PTGR2, PTPRZ1, PVRIG, PYGO1, QTMAN, RAB12, RAB40B, RABGAP1, RABL2A, RAMP3, RAPGEF4, RAPGEF5, RBFOX3, RBM24, RBM4, RDH5, REEP5, REM1, RERGL, RETREG1, RETSAT, RGMA, RGS11, RGS3, RHOXF1, RIC3, RILPL1, RIMBP2, RIMS3, RLBP1, RNASE1, RNF112, RNF146, RNF170, RNLS, ROM1, RRAD, RRAS, RTN1, RUFY3, S100A1, S100B, SAMD14, SCARA5, SCD, SCN1B, SCN2B, SCN4B, SCRG1, SDC3, SEC31B, SELENOW, SEMA3G, SEPTIN4, SERINC1, SERPINI1, SFXN5, SGCA, SGCG, SGIP1, SH3BGR, SHC3, SHE, SHISA4, SIK2, SIRT2, SIRT3, SLAIN1, SLC11A2, SLC1A3, SLC22A17, SLC24A1, SLC24A3, SLC25A18, SLC25A27, SLC25A34, SLC27A1, SLC2A4, SLITRK3, SNAP25, SNCG, SNPH, SNTA1, SNX21, SOBP, SOD3, SORBS1, SORBS2, SORT1, SOX10, SOX18, SPAAR, SPARCL1, SPEG, SPTBN4, SRL, SRPX, ST13, ST3GAL5, ST6GALNAC5, ST8SIA1, STK32A, STMN2, STMN4, STX1B, STXBP5L, SULT4A1, SV2B, SYN1, SYNM, SYNPO, TACC2, TAFA5, TAGLN3, TARS3, TBX6, TESK1, THRA, TIMP4, TK2, TMEM132C, TMEM204, TMEM240, TMEM255A, TMEM35A, TMEM37, TMEM42, TMEM59L, TMEM81, TMOD2, TNFSF12, TNNI3K, TNXB, TOM1L2, TP53INP2, TPPP, TPSD1, TRARG1, TRIM9, TRMT9B, TSPAN31, TSPAN7, TTC7B, TTYH1, TTYH2, TUB, TUBB3, TUBB4A, TUBE1, UBAP1L, UBE2QL1, UNC119, USP46, USP54, VAMP2, VASH1, VAT1L, VEGFD, VIT, VKORC1L1, VN1R1, VTI1B, VXN, WASF3, WDR17, WDR31, WNT11, WTIP, ZACN, ZBED11, ZBTB16, ZBTB47, ZC3H12B, ZCCHC24, ZFP14, ZFP2, ZFTA, ZNF135, ZNF25, ZNF284, ZNF32, ZNF366, ZNF404, ZNF470, ZNF471, ZNF540, ZNF583, ZNF605, ZNF7, ZNF846, ZNF853
Column: mmc4.xlsx-Colon_UP-Ensembl_Gene_ID

Genes (671): AAMDC, ABCA9, ABCC9, ABCG1, ACACB, ACKR1, ACO2, ACVR1C, ACYP2, ADAM22, ADCY2, ADCY6, ADGRB2, ADGRB3, ADGRF5, ADGRG1, ADIPOQ, ADPRHL1, ADRA2A, ADSS1, AFAP1L1, AGAP1, AGPAT2, AGPAT4, AIFM2, AK1, AKR1C1, AKR1C2, ALG9, ALPK3, AMIGO1, ANGPTL2, ANK2, ANK3, ANKRD23, ANKRD40, ANKS1B, AOC3, AP3B2, APBA2, APBB1, APC2, APOD, AQP7, ARHGEF15, ARNT2, ART3, ASAH1, ASB16, ASB2, ASB3, ASIC3, ASPA, ASPHD1, ATOH8, ATP13A4, ATP1A2, ATP1A3, ATP1B1, ATP1B2, ATP2A2, ATP6V0A1, ATP6V1G2, ATP9A, AUH, BACE1, BBS12, BBS2, BCAP29, BCAS1, BCL2L2, BCO2, BEND7, BMERB1, C12orf76, C19orf12, C1QTNF7, C1QTNF9, C1orf21, C2CD2L, CA14, CADM2, CADM4, CALB2, CALCRL, CAMK2N1, CAP2, CAPN3, CARNS1, CAV2, CBFA2T2, CBX7, CCDC107, CCDC149, CCDC184, CCDC92, CCN5, CD99L2, CDHR1, CDK19, CDK5R1, CDKN2C, CELF3, CEND1, CERCAM, CFAP126, CHL1, CHMP4A, CHN1, CHST1, CIDEC, CILP, CIPC, CLASP2, CLDN5, CLDND1, CLIP3, CLSTN2, CLSTN3, CMA1, CMYA5, CNGA1, CNIH2, CNR1, CNTFR, CNTN1, COA5, COBL, COL23A1, COLGALT2, COLQ, COPZ2, COQ8A, CORO2B, CORO6, COX20, COX6A2, COX7A1, CPLX1, CPLX2, CPNE5, CPT1C, CRAT, CRELD1, CRTC1, CRY2, CRYAB, CSRNP2, CST3, CTF1, CTIF, CTNNA3, CTNND2, CTSF, CYGB, CYP26B1, CZIB, DAAM2, DACT3, DBNDD2, DCUN1D2, DDHD2, DDO, DES, DEXI, DGAT2, DGCR6, DGCR6L, DGKG, DIPK2B, DIXDC1, DLG4, DNAAF9, DNAJB5, DNM3, DPP6, DPT, DSCAML1, DTNA, DYNC1I1, DYNC1LI2, ECM2, EEF1A2, EID2B, ELAVL4, ELFN1, EMCN, ENO2, EPB41L3, EPM2A, EPN2, EVI5L, EZH1, F8, FABP4, FAH, FAM107A, FAM110D, FAM120C, FAM131B, FAM13C, FAM156A, FAM167B, FAM168A, FAM181B, FAM219A, FAM47E, FAM50B, FAXC, FBLN2, FBXL17, FBXW4, FEZ1, FHL1, FITM1, FLRT1, FMO2, FMOD, FOXO4, FRRS1L, FRS3, FUNDC2, FXYD1, FXYD6, FXYD7, FYCO1, GABBR1, GALNT16, GALNT17, GALNT9, GAP43, GASK1B, GDF1, GDF10, GDI1, GGT5, GGT7, GGTA1, GJA4, GJC2, GLUL, GNAL, GNAO1, GNB3, GNB5, GNG11, GPAM, GPD1, GPIHBP1, GPM6A, GPR162, GPR34, GPR37L1, GPRASP1, GPRASP2, GSTM5, GUCA1B, GYG2, HADHB, HAPLN2, HDAC11, HDHD2, HEYL, HIPK2, HOMER3, HOXB5, HRCT1, HSPA12A, HSPA12B, HSPA2, HSPB2, HSPB3, HSPB6, HTRA3, IFT70A, IGF1, IGIP, IGSF21, INMT, INPP5A, IPO13, IQCK, ITGA7, ITGB1BP1, JAM2, JDP2, JPH4, KATNAL2, KBTBD11, KBTBD12, KCNAB3, KCNB1, KCND3, KCNH8, KCNIP4, KCTD17, KCTD8, KIAA0408, KIAA1755, KIF1A, KIF1B, KIF1C, KIF21A, KIF5A, KIF5C, KLHDC1, KLHDC8B, KLHL38, LAMA2, LANCL1, LARGE1, LARP6, LASP1NB, LCORL, LDB2, LGALS1, LGI3, LHPP, LIPE, LMO3, LRIT2, LRRC23, LRRC4B, LRRN2, LSAMP, LURAP1, LVRN, LY6H, MAB21L2, MAGEH1, MAGI2, MAN1C1, MAOB, MAP1LC3A, MAP3K10, MAP3K13, MAP3K20, MAP4, MAP4K4, MAP7D1, MAPK8IP2, MAPRE3, MARK1, MARK4, MB, MBNL2, MBP, MCF2L, MDGA1, MFN2, MILR1, MLYCD, MMP19, MMRN2, MOK, MORN4, MPDZ, MSI1, MSRB3, MTLN, MTMR7, MTSS2, MTURN, MUSTN1, MVB12B, MXRA7, MYH2, MYO18A, MYO5A, MYOM2, NACAD, NAP1L2, NAP1L3, NAP1L5, NAPB, NAPEPLD, NBEA, NCAM1, NDRG2, NDUFA5, NEFM, NFASC, NFE2L1, NIPA1, NIPSNAP2, NKAPL, NLGN2, NLGN3, NMB, NME5, NOL3, NOMO3, NOTCH4, NOVA1, NPPA, NPR1, NPR2, NRXN1, NSG2, NTRK2, NUDT16, NXPH3, OBSCN, OGDH, OLFM2, OPN1SW, OSBPL1A, PACS2, PACSIN1, PAIP2B, PALM, PAQR6, PBX1, PCBP4, PCCA, PCDHGA2, PCDHGA4, PCDHGB6, PDE1B, PDE4DIP, PDE6A, PDE6B, PDK2, PDK4, PDZD2, PDZD4, PEA15, PEX5, PGAP4, PGM1, PGM5, PHKG1, PHLDA3, PHLDB1, PHYH, PHYHIP, PHYHIPL, PI16, PIK3CB, PINK1, PKNOX2, PLA2G5, PLAAT3, PLAC9, PLCD4, PLEKHB1, PLEKHH1, PLIN1, PLIN4, PLLP, PLPP1, PLPP7, PLXDC1, PLXNB3, PNMA1, PNMA8B, PNPLA2, PODN, POU6F1, PPARGC1A, PPFIA4, PPM1K, PPM1L, PPP1R1B, PPP1R3F, PPP1R3G, PPP2R3A, PPP3CB, PRCD, PRELP, PRICKLE2, PRKAG2, PRKAR1B, PRKN, PRPH2, PRRT4, PSD, PSPN, PTGES3L, PTGR2, PTPRZ1, PVRIG, PYGO1, QTMAN, RAB12, RAB40B, RABGAP1, RABL2A, RAMP3, RAPGEF4, RAPGEF5, RBFOX3, RBM24, RBM4, RDH5, REEP5, REM1, RERGL, RETREG1, RETSAT, RGMA, RGS11, RGS3, RHOXF1, RIC3, RILPL1, RIMBP2, RIMS3, RLBP1, RNASE1, RNF112, RNF146, RNF170, RNLS, ROM1, RRAD, RRAS, RTN1, RUFY3, S100A1, S100B, SAMD14, SCARA5, SCD, SCN1B, SCN2B, SCN4B, SCRG1, SDC3, SEC31B, SELENOW, SEMA3G, SERINC1, SERPINI1, SFXN5, SGCA, SGCG, SGIP1, SH3BGR, SHC3, SHE, SHISA4, SIK2, SIRT2, SIRT3, SLAIN1, SLC11A2, SLC1A3, SLC22A17, SLC24A1, SLC24A3, SLC25A18, SLC25A27, SLC25A34, SLC27A1, SLC2A4, SLITRK3, SNAP25, SNCG, SNPH, SNTA1, SNX21, SOBP, SOD3, SORBS1, SORBS2, SORT1, SOX10, SOX18, SPAAR, SPARCL1, SPEG, SPTBN4, SRCIN1, SRL, SRPX, ST13, ST3GAL5, ST6GALNAC5, ST8SIA1, STK32A, STMN2, STMN4, STX1B, STXBP5L, SULT4A1, SV2B, SYN1, SYNM, SYNPO, TACC2, TAFA5, TAGLN3, TARS3, TBX6, TCEAL6, TESK1, THRA, TIMP4, TK2, TMEM132C, TMEM204, TMEM240, TMEM255A, TMEM35A, TMEM37, TMEM42, TMEM59L, TMEM81, TMOD2, TNFSF12, TNNI3K, TNXB, TOM1L2, TP53INP2, TPPP, TPSD1, TRARG1, TRIM9, TRMT9B, TSPAN31, TSPAN7, TTC7B, TTYH1, TTYH2, TUB, TUBB3, TUBB4A, TUBE1, UBAP1L, UBE2QL1, UNC119, USP27X, USP46, USP54, VAMP2, VASH1, VAT1L, VEGFD, VIT, VKORC1L1, VN1R1, VTI1B, VXN, WASF3, WDR17, WDR31, WNT11, WTIP, ZACN, ZBED11, ZBTB16, ZBTB47, ZC3H12B, ZCCHC24, ZFP14, ZFP2, ZNF135, ZNF25, ZNF284, ZNF32, ZNF366, ZNF404, ZNF470, ZNF471, ZNF540, ZNF583, ZNF605, ZNF7, ZNF846, ZNF853
Column: mmc4.xlsx-Colon_UP-Gene_Symbol

Paper: PMC6961210 (part 3 of 10)
